Paper: PMC12153528
Source: Rummagene, which extracts columns of genes from supplementary tables. Genes are given as human symbols even where the study used another organism, and not in the table's order.

Column: cancers-17-01866.nxml-Table_2-Marker
Genes (6): CPB1, CTSD, ICAM1, LTBP2, THBS1, TIMP1
